Paper: PMC12179157
Gene lists read by software from the paper's tables and supplementary files (Rummagene). Names were converted to human gene symbols, whatever the organism studied; row order is not kept.

Column: fimmu-16-1605977.nxml-Table_1-Id; fimmu-16-1605977.nxml-Table_2-Gene
Genes (25): ADAMDEC1, BCL11B, CCL4, CCL5, CCR7, CD2, CD247, CD3G, CD69, CD8A, CRIP1, CTSS, CXCL13, CYTIP, GZMA, GZMK, IGSF6, IL18, IL7R, ITGAL, LSP1, LTB, PIM2, PLAC8, SLAMF8

Column: fimmu-16-1605977.nxml-Table_3-Gene; fimmu-16-1605977.nxml-Table_4-Gene
Genes (7): ADAMDEC1, BCL11B, CCR7, CD69, CD8A, CRIP1, LSP1

Column: SupplementaryFile1.pdf-0-CASP8
Genes (18): AIM2, CASP1, CASP6, CASP7, FADD, GSDMD, IRF1, MLKL, NLRP3, PARP1, PSTPIP2, RIPK1, RIPK3, TAB2, TAB3, TNFAIP3, TRADD, ZBP1
